Paper: PMC7789556
Source: Rummagene, which extracts columns of genes from supplementary tables. Genes are given as human symbols even where the study used another organism, and not in the table's order.

Column: 12931_2020_1608_MOESM1_ESM.xlsx-Table_S1-Table_S1_Mutations_in_five_cancer_genes_in_the_72_patients; 12931_2020_1608_MOESM1_ESM.xlsx-Table_S2-Table_S2_Comparison_of_driver_gene_mutations_of_lung_cancer_between_Taiwanese_patients_and_the_Caucasian_cohort_in_TCGA_dataset
Caption: such as EGFR (n = 26; E709G, T790M, L858R and non-frameshift deletions of exon **1**)  Additional file 1: Table S1. Mutations in five cancer genes in the 72 patients. Table S2. Comparison of driver gene mutations of lung cancer between Taiwanese patients and the Caucasian cohort in TCGA dataset. Table S3. List of trunk mutations of ClinVar pathogenic variants in four paired samples. Table S4. List of trunk and branch mutations of prediction pathogenic variants in four paired samples. Table S5. List of differentially expressed genes with a fold change in expression > 4 in four paired samples. Table S6. Novel mutations in cancer driver genes
Genes (6): CTNNB1, PIK3CA, EGFR, TP53, KRAS, MET

Column: 12931_2020_1608_MOESM1_ESM.xlsx-Table_S6-Unnamed_4
Genes (18): ZMYM2, CDK12, RB1, SMARCA4, RUNX1, GNAS, H3-3A, TP53, CHEK2, NOTCH1, KMT2C, KDM6A, RBM10, SETD2, THRAP3, ARID1A, SF3B1, ARID2

Column: 12931_2020_Article_1608.nxml--Gene
Caption: by the National Comprehensive Cancer Network, clinically relevant genomic alterations were identified in 34 (47.**2**)  Genomic alterations associated with targeted therapiesAny gene (s)EGFRKRASERBB2METNTRK1
Genes (5): EGFR, ERBB2, KRAS, MET, NTRK1
